Gene lists read by software from the paper's tables and supplementary files (Rummagene). Names were converted to human gene symbols, whatever the organism studied; row order is not kept.

Genes (10): FOXO1, GAPDH, IGF2BP1, IGF2BP3, RUNX2, SPP1, YTHDC1, YTHDF1, YTHDF2, YTHDF3
Column: main.nxml-Table_2-Gene

Paper: PMC11986517
